Paper: PMC6554355
Source: Rummagene, which extracts columns of genes from supplementary tables. Genes are given as human symbols even where the study used another organism, and not in the table's order.

Column: 41598_2019_44798_MOESM10_ESM.xlsx-Overlapping_genes-Human_Orthologue
Caption: hub networks with known risk loci for neuropsychiatric diseases (Fig. 3 and Supplementary Table **9**)  Supplementary Dataset 9
Genes (9): RHOA MAPT SNCA LRRN2 PPP1R16B STX1B GPHN APOE PDIA6

Column: 41598_2019_44798_MOESM8_ESM.xlsx-Ribo_D1_turquoise-T
Caption: by residual factors, which could include parameters such as the duration and method of trituration**7**  Supplementary Dataset 7
Genes (393): NPTXR SNCB UNC80 HMGCS1 TPGS2 SNAP25 TUBA1B CS ATMIN RAP1GDS1 KLC1 PIK3R4 UBE2G2 PLS3 LRRC57 LAMP1 GPR153 TLCD3B CMSS1 EXOSC6 SCRT1 EIF4G3 PACSIN1 PGAM1 NELFB EIF5A2 MRPL16 SCCPDH GRK2 TUBB4B SYT7 RAB3A MAP1LC3A STAC2 CTSD PCYOX1L SPR SMPD1 SYT11 CCNG1 PGM2L1 NPY1R TPPP HSPA12A HECTD4 ATP6V1B2 POU3F2 SLC17A7 KLF6 PTPRF SLC1A2 PLD3 MAP1B NPY HK1 SLC35D3 REEP5 HEMK2 GBA1 ARMCX6 TUBB2A STX1A DAPK3 ANXA7 GTF2I WRAP73 THAP7 CAMK2N2 TMEM43 PCDH20 DUSP7 RO60 PEX19 TMSB4X IFNGR2 TWF2 CEND1 FBXL14 SYNM VPS26A NDRG3 ARHGDIG SYNGR1 ADAM22 DECR2 VSNL1 ATXN7L3 DHCR24 SEC63 SLC23A2 OPRK1 TPRG1L SYT13 PPIP5K1 ARHGAP35 SRCIN1 HSD17B10 SERINC1 PLXNA1 ANK2 GLRB FAM43A SPOCK2 ING1 TLCD2 FJX1 NOL8 SNX32 PIP5K1C KCNA6 OLFM1 ATP6V0A1 TBCB PHYH BAZ2A NRN1 TLCD5 NR2F1 TTC19 FAM163B BAHD1 TMEM245 HTR1A CREG2 CSPG5 RTN3 NSF EFHD2 HABP4 GMPPA LANCL2 ZCCHC3 KCNJ9 NUDT4 EPM2AIP1 NENF CCK DDHD2 SLC35E2B EEF2 STXBP1 H1-4 DENND5A ZBTB39 STARD4 BSCL2 DDX20 CNR1 BACE1 KLC2 NEFL NPM3 SST KIF5A NISCH PIGQ ACADSB KCNAB3 FBXO44 SLC27A4 RASL11B ID2 GLS AP3B2 MTMR4 GPHN ADNP2 MAST1 RPS8 STRBP PLXND1 TNFAIP1 SPARCL1 CCN2 SLC6A7 STMN3 PTGR3 RHOU SYP ITM2A FAM81A NF1 USP32 DCLK1 TADA2B GNAI1 MBOAT7 MRPL10 RPL14 MAP1A SNAP91 IGFBP5 TUBB VAMP2 RPS15A NAPB RNF14 FAM171B CCSER2 KCTD2 LMBRD1 SLC25A10 HAPLN4 PRCC UBAC1 DNAJC6 ARHGAP1 PAIP2B B3GALT2 TBR1 TUBB4A NEUROD6 TUBA1C OMG ENC1 RPRM SCN1A NRIP3 NMT2 NICN1 RUSC2 FAM3C CHGB STAU1 CPE GMFB CACNB3 FNDC4 MAPK8IP3 TMEM184B EHD3 CEP170B DPP8 TRIM3 RIC3 IARS2 PPFIA3 PLEKHO1 LZTS2 NT5DC3 BRINP2 RGS19 NEUROD2 TOMM22 TCF25 SAT2 CAMK2G MCTS1 KCNIP3 ABR DNAJC10 UBQLN1 MGRN1 PSAP CABP1 RAD23B PCDHB13 ATP6V1E1 OSBP FAU BAG1 MRPS24 FAM234B COPB1 SERPINI1 LANCL1 POLDIP2 NIPAL3 WDR7 CSTB PPIA TUB STMN2 TIMM10B MNT COPA MYCBP2 STMN1 ARHGEF7 TSTD3P TMEM191C GLCCI1 PAK1 SPTAN1 BRI3BP SV2B CLP1 HID1 LYSMD4 NHERF2 NR4A2 YWHAH PHYHIPL MTURN RAB6B PANX2 EPDR1 DNASE2 TTC9 KIF1A NDUFA2 SHANK1 SNAP47 CLSTN1 CYB5R1 USP46 MRPL52 ZYX PDE1A CORO1A CD164 SYNJ1 FILIP1L FAM107A ABHD12 PPM1K DISP2 FN3K SEMA7A TTLL7 FABP3 NXPH3 MAN2B1 TMEM151B SSTR4 TUBA1A BORCS7 UBE2QL1 NPTX1 MEGF9 JAGN1 CADM4 PRKAR1B XTBD1 ITM2B APP SULT4A1 SYT2 SCOC ITGAV CCDC25 KLF13 AP1B1 LPGAT1 SYN1 ASNS DENND5B TXNDC17 PRRT3 ARHGEF25 CPLX3 RAB6A KLHDC3 MTSS2 MAPK9 CRLS1 RNF26 BHLHE40 ACSL4 C2CD4C MAL2 SMIM13 SHISA4 TPP1 GOLGA7B TMEM151A CPLX1 RAPGEFL1 TAC1 KLHDC2 TXN2 DNM1 JAK1 SYT1 GFPT1 AKAP11 TMEM25 ZDHHC12 SLC24A2 SLC4A8 TECPR2 CTSB PCLO CYGB SPRN FAM131B MEF2A YWHAG GABRA1 CHGA POLR1A PFKL RPH3A

Column: 41598_2019_44798_MOESM8_ESM.xlsx-Nuc_D1_brown-T
Caption: by residual factors, which could include parameters such as the duration and method of trituration**7**  Supplementary Dataset 7
Genes (584): DNAJB9 SSR3 TPI1 SYT5 DGKZ HSPA5 ENPP5 AFF4 ATP2B2 SLC25A4 CLTC SSBP4 MAP2 RPL3 HDDC3 IDH3G DLX6 WFS1 PCSK1N DZANK1 PLD3 PCBP1 JPH4 ABI2 NRGN CUL3 CSDE1 RACK1 COX7B NUCLEOLIN TPM1 YWHAE U2AF2 OMG ARPP19 GAD2 CALR CHTOP PCBP2 DDX3X MAP1B HPCAL4 PDP1 DDX6 CCSAP ABCA2 ANKRD63 RNF146 TPR HNRNPA1 NDUFV2 PPP1R1A HSP90B1 PPP1CB DDX24 ADRB1 ARL6IP4 RPL31 RPLP1 ACTG1 CX3CL1 DDX5 TSPYL4 TMOD2 EIF4A2 MAGED1 GPR88 BLCAP ZFR PCDHGC4 PCDH1 TMSB10 ATP5PD EID1 OCIAD1 CREBRF ARHGAP21 SEL1L CAPZA2 GRIPAP1 MAN2A2 KCNA1 RNF126 CDK8 SCD5 FILIP1L MORF4L2 RPL36 LARS2 ITM2B SLC25A5 L1CAM SF1 FLYWCH1 ARMCX3 CAP1 PPP3CA PURG RPS6 ATP5F1B DCTN1 SYP GNAL CACNB1 KTN1 INKA2 PCDHGC3 RETREG2 PPP1R9A LRPAP1 NDRG3 TUBB2A DLD CAMK2N1 SPRN RNASEK DCLK3 GJA1 SBNO1 SH2B1 CHST1 LRATD1 EMC10 UCHL1 TTYH3 ITPR1 GNG7 OGA SOWAHA CKB NR1D1 HPCA CSTF2T DDX1 SELENOP ADNP PDRG1 GSPT2 PSAP STMN3 MSANTD4 MT-ND6 SKP1 PRRC2C PPP1R2 RAB14 FRRS1L SEM1 ATP5PF UBE2D3 PHYHIP RRP1 CANX BEX3 PPP1R1B RASD2 NAP1L1 TEX261 NAT14 DNAJA1 ATP2B1 DRD1 CNKSR2 CALCOCO1 YBX1 ENC1 ATP1B2 MTPN APP MARCKS GPRASP2 IK DMTN HNRNPA3 KIDINS220 ATP5ME RPL13A MAGEH1 MATR3 PRRT2 NDUFA3 CNTNAP1 ARL8A HSBP1 SPATA2L MAPK1 RHOB CDK5R1 EIF4G2 MT-ND2 PSMD4 RFNG PDZD4 AAMP ATP2A2 ETNK1 PLK2 MAP2K7 SYN1 USP11 UBALD1 CPLX2 RNPS1 SLK PKM HUWE1 KPNA1 APLP1 TMX4 GUCY1B1 USP9X CALM1 TSPYL2 RNF14 TRMT10C MIA3 PTPN5 ATP5IF1 ITM2C SYNJ1 PCDH10 RPLP2 H1-10 ATP6V0E2 PPM1A HMGN2 CEND1 SPTBN2 PAQR9 KCNF1 AKAP11 SMPD3 DYNC1LI2 SF3B2 ATP5F1A NCKAP1 KLHL9 SSB PSIP1 UQCRFS1 VTI1B TLE5 PDE1B MPRIP ATP1B1 PLPPR4 RAP2B CLCN4 RPS4X RGS4 PDZD11 CYLD PRKACB CHD3 MAP1A EIF4A1 GPRASP3 RPL21 ALG2 KCNV1 AKAP5 PPIG MAPK8IP3 PPP2R2A NISCH KCNA4 CALB1 SCG2 SLC32A1 CST3 RBBP7 NLGN3 MOAP1 NDUFB11 ANKRD17 CBX6 NDFIP1 BEX2 RPL19 SESN3 RPL23 SPTBN1 TMX2 SLC25A3 RTN4 SQSTM1 AURKAIP1 PUSL1 ENO2 NAP1L2 LINGO3 RPL8 CMSS1 CFL1 AKAP9 IL31RA OPA1 SIRPA RABAC1 PQBP1 HTR1B MRTFB PRKAR1A THRA CNP C1QTNF4 HNRNPD CTSB CFAP36 COX6C HSPA8 SYNGAP1 PHF3 GLYR1 DPP8 FJX1 PSMD2 BOD1L1 CRBN HYPK SNAPC3 ACTR3 EIF3A SNAP25 LDHB SDHA PENK TAMALIN RUNDC1 RPL27A COX5B SERF2 ATP5PB GNG3 BSG NSG2 TMEM121B RABL6 PPP1R9B SERINC1 PEAK1 H2AZ1 ACTB PURA RASGRP1 HEXB SYT11 NAP1L5 GAA AP1S1 ZC3H7A ATP6AP1 TMEM47 ADRA2C SYNGR3 TTYH1 UBXN4 PJA1 DNAJC19 PRRT1 EPB41L1 ZC3H15 ST8SIA3 ITPKA ENO1 SNURF JARID2 HDAC11 EEF1A2 MSL1 ARHGEF9 GPHN SPTAN1 HSPD1 MT-ND5 FOXG1 SNX5 SNX11 KCTD12 APOE ZCCHC18 PCLO RPS3 HTATSF1 CYFIP2 NDRG4 PIK3R2 TMTC2 MT-CO2 GABBR1 HSP90AB1 FBXL16 HSP90AA1 NSF TMEM158 WDR13 CAMK1D TMEM259 RMI1 CAMK2B SPARCL1 YIPF2 HNRNPDL EEF1B2 NDUFB10 GRINA HNRNPA2B1 NAPB ARF5 SELENOT SRSF3 SPCS1 DTX3 PTMS SFR1 WASF1 ZCCHC12 H1-4 PDHA1 BRD2 CNIH2 FAU MPPE1 DDRGK1 GPS2 CCT7 SLC22A17 KLC2 CHD4 IMPACT TOMM70 TCEAL5 SPOCK2 TTC3 CLTB RPSA ATF2 UBQLN2 SSPN TRIM32 MCHR1 TCAF1 PEG3 RPL26 CCDC107 ARHGDIA TUG1 YWHAZ NOLC1 SUB1 ENSA SLC6A8 ATN1 MRFAP1 TPT1 JCAD PNMA8B MYL6 ARFIP2 HAP1 SLC12A5 CHCHD10 TCP1 BCR TSNAX SLC25A51 ZMAT2 TSR2 CALM2 GOLGB1 KCNA5 KLC1 DYNLL1 MPHOSPH8 SMARCC2 NSG1 ZFP91 HNRNPU SELENOK TAF10 MT-ND1 ATRX EFNB2 YWHAH RPS2 CRYM GABARAPL1 ALDOA PCDH17 FASN VAMP2 ZWINT RPL37 PCDHGC5 DNAJC8 DBN1 CAMKV PRR7 DDN SRCAP ATP6V1G2 EIF5 CALM3 CALY DNAJA2 RPL24 CADM3 ATP1A3 SMARCA1 MYH10 EEF1A1 NDUFS3 AHCYL1 GDI1 WDR26 RANBP2 PCF11 PJA2 CDK5R2 UTP3 SHISA3 PSD RPL10 UBB TMSB4X CSPG5 BEX1 SAFB NT5C CCDC47 APLP2 SDF4 DNM1L PITPNM1 FGFR1OP2 GABRA1 SDR39U1 ZFAND5 HNRNPK STUB1 ELMOD1 MAP7D2 EIF1 PAFAH1B1 TMEM203 TRIM23 GPRASP1 ADCY5 VGF ZDBF2 ATP6V1D ANKRD34A SCN2B CDC50A CACNB3 PMPCA PHPT1 FKBP3 PIANP SEC62 TYRO3 RSRC2 FMR1 COX8A ATP6V1F CBARP RPL5 HNRNPAB ID4 SOX11 NPTXR CTXN1 GPR6 NCDN HSD17B8 GPM6A NONO DBP SCN2A PSMD7 NGEF PRRC2A MT-CO1 MLF2

Column: 41598_2019_44798_MOESM8_ESM.xlsx-WC_D2_purple-T
Caption: by residual factors, which could include parameters such as the duration and method of trituration**7**  Supplementary Dataset 7
Genes (191): ANKRD11 GRIA1 CACNG3 SHISA7 TRIM46 GPR158 LRTM1 ZFYVE28 MAPRE2 STOX2 USP3 CLIP4 CTTNBP2 RNF150 TMEM240 ILDR2 ATP2B2 DLGAP3 SYT1 MTCL1 ZNRF1 DGKH GABRB3 KCNQ3 BCL11A KMT2A ARID1A CLIP3 FBXO34 CHD2 MLLT6 CELF2 SLC39A3 LMTK2 ZBTB7A KCTD16 RCAN2 SHISA9 PHACTR1 RAB6B PLEKHN1 C2CD5 HIVEP2 PRR14L LRRTM3 GRIN2B RFX3 CACNB2 SLC4A4 XKR6 LENG8 IRAK1 SLC6A6 MRTFB PRRC2A ST6GALNAC5 ZER1 ANKS3 JADE2 DSTYK KCTD1 PTPN11 NKAIN2 MAP3K3 ADCY5 B3GAT1 TMEM214 CROCC MYH7 PCDHGA12 PCDHGA10 MAP3K10 PCDHGB1 PCDH1 USP48 MECP2 TRIM9 PDE7B PLEKHA5 EPB41L1 CELSR3 ACTN2 IQSEC2 SLC2A13 GABRG3 RYR3 NEGR1 PCDHGB2 PLCL2 CELF5 NTRK3 PCDHGA9 INPP4A PCDHGA6 ME3 GNAO1 FGF14 SNPH PAK3 UBN2 ADCY9 BAIAP2 PCDHGB7 CACNA1E MAPK10 BSN MBNL2 FBF1 RBFOX2 PDE4B DGKB NEDD4L PCDHGA5 DLG2 FHIP2B PDE4DIP BCL11B ADORA1 TANC2 GRM3 PDE10A PKD1 DGKZ DLGAP2 RARB PCDHGB5 DTNB GNG7 ADGRB3 SBK1 PACSIN1 CELF3 CREBBP LMTK3 CACNB4 JPH3 DRD2 NRXN3 DOCK3 ADGRB2 ATXN1 TRAIP PHKG2 PCDHGA8 ZC3H7B ABCC5 FOXP1 EML5 ETV3 SCAF8 PCDHGA3 PCDHGA11 GRIK5 GRIN2A KCNAB1 SIK2 MEF2D ABLIM2 PCDHGB6 UNC79 YLPM1 MYT1L CACNA2D3 NAA40 ACTL6B DUSP14 SRCAP PRRT1 ERC2 MARK1 NIN PTTG1IP RTN1 KALRN PLEC PCDHGA2 WDR83 N4BP2L1 AGRN CALN1 PCDHGA7 SMPD3 SGCZ ZSWIM6 TNIK CLVS1 MEIS2 FLNA BCR PTK2B RANBP9

Column: 41598_2019_44798_MOESM8_ESM.xlsx-Ribo_D2_blue-T
Caption: by residual factors, which could include parameters such as the duration and method of trituration**7**  Supplementary Dataset 7
Genes (284): PUM1 TIGD2 RC3H2 ATP6V1F CBX6 AGPAT1 GNB5 TMEM222 ARMC1 FLRT1 NAXD TRMT61A MAZ CASD1 PENK CELF5 LRRTM1 TDRP GUCY1B1 RBMX BAG5 PHPT1 EIF3B HNRNPH1 SP9 DUSP26 ZCCHC14 TOPORS SMARCB1 GUCY1A1 HSP90B1 RSF1 EMD SYF2 ELAVL1 BEX3 TLE4 TOP1 HMGN1 SECISBP2L SLC2A3 GPR6 ZIK1 MYT1L ARAF SNAPC3 UQCC2 PPIG SMARCA1 DRD2 SF3B2 REXO2 LINGO3 PFDN5 CIRSR RPS6KA4 CFDP1 U2AF1L4 ERICH3 ETV5 C1GALT1C1 GTF3A FIP1L1 HNRNPM UPF3B HSPD1 PCGF3 LRPPRC TIA1 SLC10A4 R3HDM4 YBX1 KTN1 SSRP1 TRIB2 NUCKS1 RMI1 INPP5F LAMTOR4 MCM4 NOL7 ANKRD50 GPR88 VHL MLH3 ANP32B RRP1 OTUD6B GRIPAP1 SLITRK4 SPEN MED21 ZCRB1 FIG4 PLPP6 TOP2B ADNP MPPE1 MEIS2 SLC32A1 AFDN SLC6A1 FZD3 HDGF FNDC10 GRAMD1A HARS2 C1QTNF12 BBS10 CROCC MN1 SMARCD1 CUL4A LEO1 SLC24A4 HNRNPA2B1 SLITRK6 VAT1L SRRM2 TM9SF3 EHMT2 HNRNPDL PPP1CB SDHC IWS1 EPB41L1 AMER2 KAZN PDIA3 KBTBD11 HPCA SOWAHA EXTL2 TNRC18 TMEM47 SIK3 CSRNP3 ARID4A DPY19L3 SOX2 MARK1 TFDP1 GPRIN3 KMT2D CBLN4 GABRA2 EVPL NTRK2 PRPF6 CENPB ARHGEF9 FBXO7 SNRPD1 USP8 MAPK6 USP50 MEX3C OPRD1 TIAM1 SLMAP EGR2 SMARCE1 LARP7 NRXN2 EIF5B TIMM8B COPG2 YWHAE PES1 RUNX1T1 HMGB3 NDNF PSMC6 MLEC ZC3H11A RGS17 ENPP4 MOCS3 TMEM203 SRPRB GABRB3 FOXO6 CAMSAP1 PSIP1 SLC4A10 ECEL1 APEX1 B3GAT1 ZC3H18 ABAT ATG4D SIX3 NECAB1 NUCB2 SPEF1 ILDR2 WAPL CALM2 INO80C LMTK3 SARNP MAP9 PPP1R12A GRIK3 HMGN2 RPLP2 KCNA4 CNOT7 RAB39B MEX3B ZFR GADD45A GNAO1 TRIM62 ACTB AGRN WNK1 JAKMIP1 PSMA4 ZBED6 TTYH1 ADORA2A ANKK1 ATP5F1D PCNX1 SCAND1 PLAAT1 COQ8A CCDC59 GSPT2 UBE2R2 AKAP9 DLG3 CCDC38 FLRT3 KCNA5 GNB2 AFF4 ZIC1 LSM6 P2RY1 UBB GALNT16 UROS PCDH17 RPL19 RXRG BLOC1S4 ZC3H4 DLX6 LYRM2 RBM12 CALR POLR2C MACROD1 YTHDC1 ICAM5 NAP1L1 AP3M1 KCTD12 KTI12 CTSZ MEST SETD2 SERTAD4 TCEAL5 CACNA2D2 SMAD5 ACTG1 SORL1 RCN1 RTL8C ACHE TCAF1 TMEM94 SV2C EPO NONO KHSRP CDK5R1 CHMP4B UTP11 EFNB3 PCDH10

Column: 41598_2019_44798_MOESM8_ESM.xlsx-Nuc_D1-DETs-T
Caption: by residual factors, which could include parameters such as the duration and method of trituration**7**  Supplementary Dataset 7
Genes (800): KIF1A PPP3R1 RPL32 PURB NAP1L1 ATP6V1F RPLP2 HRAS PSD UQCRQ TSR1 UBA52 KIF5B PCDHGB7 LYNX1 CAP1 OMG PSMA4 RASL10B POLR1G SOD1 ZC3H7A TSPAN7 SPRN PSIP1 PKM TMOD2 TAOK1 ID4 CALB1 ROCK2 BOD1L1 TMEM158 FKBP1A NPTXR HNRNPA1 APLP2 RAB14 HNRNPK RPL29 KLC1 NPTN ITM2B HSPA5 TUBA4A ELMOD1 STMN1 RPL15 GRINA DDX6 CST3 RPL34 RPL21 NDUFB8 UBB PABPC1 RPL18A NNAT RNF14 TPR EIF5 EEF2 CLIP3 ZNF106 ITPKA KCNV1 SF1 PPP1R1B UPF3B MT3 LRCH3 GPM6A PTMA IL31RA PFN2 MTSS2 SH3BGRL3 SPOCK2 SESN3 PDZD4 TMX2 FKBP3 SNAPC3 CHD3 MT-ATP6 CRYM PREPL MPHOSPH8 RPL4 PLD3 NDRG4 AKAP11 IK MYL6 AGAP2 B4GAT1 C1GALT1C1 KHSRP NLGN3 HNRNPUL2 SERBP1 SMARCC2 NAT14 H2AZ1 PCBP2 RPL31 GABRA4 SV2A RTL8A CBARP HPCAL4 GDI2 RPL17 BHLHE41 RSRC2 ATP2A2 ADRB1 CYFIP2 S1PR1 RPSA TUG1 SERINC1 UBALD1 ZMAT2 RAN SRSF3 UTP3 MAGED1 TCEAL9 ENSA FKBP8 RPL10 GPRASP2 KIF1B HSPA8 PLP1 GRIPAP1 ZWINT UQCRH SLC25A23 CLSTN1 TRAM1L1 SEPHS2 RNASEK MYH10 UBQLN2 RPL3 ZDBF2 NDUFV2 WDR13 CADM3 BSG CDK8 FGFR1OP2 TCP1 ATP6AP1 PNMA8A RPL30 DYNC1H1 HNRNPDL MORF4L1 TRNP1 SFPQ HNRNPU MDH2 YBX1 DNAJA2 TSPYL4 SYT11 H1-10 ACTR3 ARHGAP21 TPT1 GNG3 RPS23 GPHN C1QTNF4 SET ARL8A KIF5A FJX1 CPLX2 PCDHGA12 CHD4 PCDH17 GABBR1 COX4I1 ATP6V0E2 TCEAL8 ATP6V1G2 KIDINS220 TSR2 JARID2 SCG2 RASD2 DDX1 PPP2CA MAPK1 PDHA1 FBXL16 ATP1B1 RPLP1 DDN SRSF1 PPP1R2 RANBP2 LRRC58 CNIH2 ENC1 NDUFS5 TUBB4B ZBTB7A SPRED1 RBM3 RRAGA UBC PRNP APLP1 RPL12 KCTD12 FMR1 JUN SSB VTI1B CYCS SHISA3 TMEM106B EIF3C HPCA ATP5F1A ILK RMI1 GRM5 SRSF5 RBM39 MOAP1 DNM1L SLC12A5 PHLDA1 RPL36A ATP1A2 TMEM121B GDI1 PRRC2A ICAM5 RPS3 SYNJ1 KCND2 BLCAP RPLP0 RPL19 MAGEE1 EMC10 CALM1 USP22 PJA1 EIF4A1 HNRNPH2 OCIAD1 ITM2C SCN1B RPS29 GNAL CBX6 APOE PTGDS TIMP4 CNP FTH1 AFF4 DLX6 FILIP1L RBMX HEXB SEM1 SYT5 CDC50A GPM6B CCDC47 SDF4 TRMT10C GOLGB1 KCNA4 GAD2 SIRPA INF2 HNRNPA2B1 RPS15 PEAK1 NCDN SCAND1 SELENOK INKA2 UBXN1 SNX5 CENPB ABI2 GP1BB SRSF11 PPP1CB RPS8 RPL14 PCDHGC4 RBBP7 ARGLU1 SLC25A4 SMC1A TPM1 TMSB10 MDH1 STRIP2 ATP1A1 TAMALIN CLTB SPTAN1 AAMP STMN3 SRSF2 PCSK1N DRC9 HSPA2 CHMP1B KIFC2 GTF2F1 ZFR H2AJ CALM3 FOXG1 CHST1 PRR18 APP HAP1 NDUFV1 DCAF10 RGS9 DNAJC19 GPRASP3 ATP1A3 CSTF2T MAP7D2 TUBB3 EIF1 HTR1B RPL6 RUNDC1 DNAJB9 RPL13 GUCY1B1 MT-ND1 NSG2 EDF1 PQBP1 THRA ZFAND5 SERF2 HSPH1 PCDHGB6 UBA1 ADNP RNF146 SRCAP CAPRIN1 PHYHIP ATP5PB ALDOC EIF3G MAGEH1 KCTD17 PGP RPS27 TOMM20 BEX1 CMSS1 MPPE1 NDFIP1 DYNC1LI2 GABARAPL1 ATP5PD CKB PTMS MT-ATP8 PCDHGC5 MYO5A CSPG5 CHTOP IRF2BPL SMIM10L1 NACA BRD2 CHGA SST IGSF8 CDK5R1 COX5B RPL5 TAF10 RAB6A PSAP CCDC107 MAPK8IP3 YWHAB GJA1 PCF11 SNAP25 RPS26 CFL1 SCG5 CALM2 PPP1R1A TLE5 YTHDC1 DNAAF10 RPN1 CDK5R2 AHCYL1 SEZ6 RHOB SMARCA1 ACTG1 JUND PTPN5 CANX PPM1A SRP14 WASF1 NUCKS1 PPP2R2A GAD1 NONO SLC1A2 RPL8 SEC62 HSPA9 SFXN1 RPL10A AKAP5 GNB2 DDX3X PCMTD1 PCDHGC3 MARCKSL1 C12orf57 SOWAHA HSP90AB1 LSM14B ARF3 EIF3A ZFP62 RPL24 ATN1 COPG2 PRRC2C LRRC10B SLK PGRMC1 SEPTIN5 SFR1 DRAP1 TRO NDUFA6 GRIA2 UBE2D3 TARDBP TUBB4A TTC9B RPL37 HINT1 SCN2B CNBP MCL1 PLK2 SSPN EID1 PPP3CA RGS4 CITED2 YWHAZ OGA LDHB PRRT2 CLTC CSNK1A1 ENO1 SPRY2 MAP2 TCEAL6 RPL36 MT-ND2 NAP1L2 KPNA1 COX7B NISCH RPL7 PCBP1 THY1 CHCHD1 EEF1A2 U2SURP RLIM SBNO1 ADO WDR26 PCLO TMEM47 COX6C STUB1 RTN4 POU3F3 ATP5ME EPM2AIP1 NRGN ALDOA FKBP4 ALG2 UCHL1 SCD5 OTUB1 EIF5A PCDH1 CEND1 UQCRB EIF4G2 TTC3 PLPPR4 KCNA2 SPTBN1 MAT2A GSPT2 LARS2 KLHL34 LZTS3 SLC25A5 SCN2A SON PCDHGA11 GPRASP1 PENK NDUFB11 CPE CSDE1 NAP1L5 MATR3 ZCCHC12 SQSTM1 CAMK2A TEF HCFC1 ATP6V0A1 GLUL HNRNPH1 HSPD1 HNRNPA3 BCLAF1 FASN MRFAP1 MSL1 PDE1B MORF4L2 AP2M1 SKP1 PRRT1 NECAB2 SRSF6 YWHAE TUBB ARMCX3 RPL41 RPS27A NPY CHTF8 ATRX CAMK1D SYT1 PPIG PPIA RPL35 SNURF HNRNPC GPR88 BEX3 SELENOT MT-ND5 PEG3 TCEAL5 LYSMD4 DBP ZBTB18 NCKAP1 SDHA PJA2 DDX5 NAPB TMSB4X SLC25A3 HSBP1 AKAP9 AURKAIP1 NAP1L3 SLC32A1 MEIS2 EIF4A2 RPS4X ARMCX2 RAB39B IMPACT PURA ATF2 EAPP MT-ND6 TMTC2 KLHL9 KCNA1 IDS PPID ATP1B2 PSMD4 TMEM191C TSPYL2 JPH4 CHGB PPP1R9B USP11 USP9X C2CD2L KCNQ5 ARHGDIA DNAJC8 TCF20 TPI1 MT-ND4 TAX1BP1 RPL13A HNRNPH3 RPL23 SELENOW SDR39U1 MT-CO1 CAMKV CTXN1 ENPP5 RBM15B SYNCRIP NDUFA2 TSPYL1 FAU SPARCL1 CYLD TCAF1 HMGN2 ABHD15 HSP90B1 PDAP1 PTOV1 RPS17 PHACTR1 TUBA1A ATP5MC3 UQCRFS1 PNMA8B TUBB2A BEX4 COX6A1 DNM1 LRPAP1 RFNG PRKAR1A PIK3R2 EEF1G GNG7 H1-0 NPM1 SLC22A17 CHMP2A DYNLL1 NANOS1 DDX24 TMX4 ATP5PF IPO7 MAP1LC3A TOMM70 SYP HDAC11 RAB3A VAMP2 RAP2B MAP1B CFAP36 RPS9 MT-CO2 MARCKS SUB1 CHST2 ADGRL1 MEA1 LRATD1 DDRGK1 HNRNPAB DYNLL2 PSMC5 HNRNPD EEF1A1 RPS6 RPL23A COX8A CNKSR2 PCDHGA9 CAMK2B HUWE1 DRD1 ZCCHC18 EEF1B2 VGF TSNAX NETO1 EID2 SOX11 PURG SSR3 EGR1 ANKRD63 PPP3CB PPP1R9A DYNLT3 FLYWCH1 CALY PRKACB MAP1A JCAD PRELID1 SPTBN2 NR1D1 RASGRP1 ARF1 YLPM1 PDP1 BEX2 RPL27A SCN4B ARPP19 HSP90AA1 CX3CL1 JMJD8 H2AC20 MLF2 CHCHD10 ATP5F1B ATXN7L3B HRH3 GRM3 ALCAM RPS2 STX1B GAPDH LONRF2 MAN2A2 RPL7A PCDH10 YWHAH ATP2B1 SAFB HTATSF1 KLC2 H1-4 POU3F2 RABL6 CLU ATP5IF1 NEFL CAMK4 DNAJA1 ATP6V1D RPL26 NDUFS3 APC TPRG1L NUCLEOLIN NFE2L1 HYPK RRP1 PPP2R5B RPS24 TYRO3 SEPTIN7 SF3B2 PFN1 SLC25A11 MSANTD4 ENO2 IRF2BP1 ST8SIA3 DEK TTYH1 ARHGEF9 NDUFB10 SLC6A8 SRSF7 ACTB CAMK2N1 CALR

Column: 41598_2019_44798_MOESM8_ESM.xlsx-Method_Nuc-T
Caption: by residual factors, which could include parameters such as the duration and method of trituration**7**  Supplementary Dataset 7
Genes (195): BAZ2A CPLX3 APOE SKIC2 HNRNPUL1 CASTOR2 NEUROD6 KCNH3 ELK1 AP1B1 SYT7 SHANK1 ZDHHC8 WIPF2 GTF3C1 RNF214 JADE2 NRN1 GRN SOCS7 NXPH3 EFHD2 MARK4 PLP1 SYNPO LMTK1 KCNB1 MYO18A RUSC2 FDFT1 KCNG1 ORAI2 EEIG1 STUM NCLN POLRMT BRSK2 BEGAIN TNK2 MED24 GLUL KCNAB2 MAFG TMEM94 BRSK1 ZFHX2 SCG3 MAP3K12 PPP2R2C PHRF1 MED25 MYPOP INPP5J NEUROD2 NR4A2 PPP1R16B ANKRD61 GTF2I DYRK1B SBK1 STX1A PIP4K2C TECPR1 EPB41L1 PCIF1 SLC1A2 LMTK2 SHISA7 MAPT CCK FBRS GGA3 GINS2 AP1M1 NIPAL3 KIF21A GPR137 VSNL1 NOP56 IL6ST UBR4 TCERG1 TBC1D9B MRAS ARHGEF25 CNNM1 ACAP3 TSC2 GAS7 NRXN2 RAPGEFL1 MAPRE3 SEC16A LRRN2 CRY2 SREBF2 USP2 FJX1 TRAK2 TBR1 ANKRD52 THTPA ID2 WDR54 ADAR TNRC18 AP2A2 RTN1 CSDC2 DEGS2 AGAP3 SPARCL1 CNTN2 CCN2 OLFM1 ELFN2 WDR81 GNAI2 PLPPR2 NPTX2 SPEN SLC38A1 SMARCA4 GBA2 ZCCHC14 IPO13 ACLY AGO2 KMT2B NYAP1 CABP1 PRR36 FBXO41 GPC1 FMNL1 CSPG5 ALDOC DAG1 CACNG4 LY6E CD72 SYMPK ARRB1 PITPNM2 MGAT3 KLF13 MARF1 MPP2 CREBBP PRKAR1B UBE2QL1 CLDN7 ARHGEF2 ZC3H4 RPH3A RAB11FIP3 KCNC1 MEGF8 CNOT3 KDM6B RTKN SBF1 IGFBP5 MNT PANX2 TOMM34 REXO1 TMEM150B ENTREP3 MIDN ADORA1 CPE FHIP2B VPS52 HAPLN4 TMEM54 ANKRD13B PPP1R37 HDAC5 NDST1 TMEM8B DPP9 SHISA4 SSBP4 MTSS2 ZFYVE21 SNPH IGSF8 FOXJ2 CUL9 BPTF DOC2A RAB4B CRMP1 SLC17A7

Column: 41598_2019_44798_MOESM8_ESM.xlsx-Male_black-T
Caption: by residual factors, which could include parameters such as the duration and method of trituration**7**  Supplementary Dataset 7
Genes (130): ELAC1 EIF1AD FZD8 PTGES3 MRPL52 PPP2R5B SYT5 NDUFS8 PGRMC1 SLC9A6 TOLLIP RPL23 TRMT112 PRKAR1A RPS13 RPS23 TUBG2 PODXL2 TUBB2B RPL13 YWHAB OXA1L RPLP1 TOB1 ATP9A PNCK GNAS PSMA5 GLE1 MAT2B MRPL49 RPL5 UTP15 RBM15B IER3IP1 MSANTD4 PRPF19 MCTS1 CEBPB EEF1A1 ARF4 RPS9 WASF3 HMGCR RUFY3 OTUB1 GET1 PDXK CELF5 APPBP2 ZCCHC18 NDN YWHAQ PPP1R26 CHCHD1 RPL41 RPL21 AP2S1 RAB1A PRDX2 BRD7 ATP6V1G1 MKRN2 EIF4A2 IMPACT IFNGR2 MARCKSL1 MEA1 TAF9 UBL5 GNPTG RAMAC PELO PRKACA ZBTB33 GMPS RPL27A MAGED1 TSPYL4 PITPNM1 XPR1 LSM7 ADCYAP1R1 DCTN4 LY6H HERC3 IMP3 ZWINT TMEM14C MARCKS TAGLN3 CIBAR1 TAF10 FNTA FAM91A1 ENSA PRNP SLC3A1 WDR6 TMEM65 MRPS22 ATP2B4 TPPP3 PPP5C CDS2 NICN1 COPS7A RPL22L1 SKIC8 IRAK1 C1D ZCCHC12 AARS2 NAP1L5 SLC22A17 ROGDI RPS24 NT5DC1 MAGEE1 NDUFAB1 TPD52L2 TMEM130 GDA LAPTM4A ACTR10 GNAI2 FAM174A CIAO3 ATP6AP2 TMEM88
